Paper: PMC11563786
Source: Rummagene, which extracts columns of genes from supplementary tables. Genes are given as human symbols even where the study used another organism, and not in the table's order.

Column: DataSheet1.docx-2-Gene
Genes (15): PYCARD FADD VEGFA PTK2 TGFB2 BAX BCL2L1 TNFSF10 TGFB1 BID CDKN2A TGFBR2 TGFBR1 DAB2IP IGF2

Column: DataSheet1.docx-2-Gene_1
Genes (15): RAC1 BCL2 AKT1 NFKB1 CCND1 GSTP1 MCL1 FAS TP53 CASP8 XIAP BIRC2 TNFRSF10B BIRC5 MYC

Column: DataSheet1.docx-3-ENSG00000001631
Genes (49): RAD52 FTSJ1 ACTB ZNF275 NEO1 PTBP1 TYR TEAD2 WAPL SLC12A2 ANK1 ATP6V0A1 ANKS1A POU1F1 CDH1 INPP5A PLD1 EPHA3 GDI2 LIMCH1 EXOSC7 MSMO1 TBXA2R ANGEL1 CD9 MYLK ZMYND11 FMO4 GLP2R KCNG1 TRO KPNA6 PAX7 DVL2 TAF11 NFATC3 SLC4A7 RAB27A RUFY3 CDC27 HOXA11 NDUFB4 DYNC1I2 ST3GAL1 SLK TPD52 BCL3 PRSS3 CNN2

Column: DataSheet1.docx-3-ENSG00000077549
Genes (49): XRCC5 ZNF174 AURKC MT3 GPR137B TRIP6 SBF1 ITGA8 PPIL2 APLP2 TTI1 CFHR2 LZTS3 STX7 IGBP1 ACIN1 TUBB4A ATP1A3 CRYBB1 FLT1 PLD3 FOLH1 ALKBH1 RASSF2 NRCAM TOX4 EPS15 FGF9 ARHGAP4 SCFD1 RS1 SMS CEACAM5 SEC23A STS HMGXB4 TPD52L2 WDR7 TCF7 CCN4 BCKDK LRRFIP2 SRCAP CDC25B AHCY SGTA ITGAE SLC7A4 CREM

Column: DataSheet1.docx-3-ENSG00000105649
Genes (49): MYF6 COL9A1 PIK3CG APBB3 BTN2A1 RPS6KB1 CCND1 EHBP1 COL12A1 OAS2 FOLR1 ZFAND5 NPRL2 HBEGF NSD2 PRLR BTN3A3 MLX NUP155 TNFAIP1 PSMD11 GALNT3 GBE1 LSM5 MAPK8 TRIM2 SDC1 AIMP2 ELAVL2 MLEC CNOT2 TFPI2 NFE2L2 PHACTR2 EIF1B SEC23IP GYS2 MPP2 RIPOR2 SMARCD2 RAD51C NPTX2 PROC VNN2 ELF2 GLRB PFDN1 SNX4 HOXA3

Column: DataSheet1.docx-3-ENSG00000116157
Genes (49): KLF2 CITED1 RPL22 DUSP1 DNAH8 GADD45G DOCK4 RO60 TBX4 ARR3 TBCC MCHR1 NFE2 GTF2F1 ADGRB2 TRAP1 CNTRL ADORA2A PLEKHM2 KLF7 PLD2 NDUFA1 C4BPB CHN1 AMPD2 TPH1 FLNC CENPB GNAI1 P4HA1 RXYLT1 HAT1 FAAH SLC17A1 CDC20 CEP104 ATP6V0B MLANA POR TAF12 RFPL3 EFNB2 PLCG1 SLPI PLA2G5 TTF2 TTF1 HOXB1 CD48

Column: DataSheet1.docx-4-ENSG00000130226
Genes (49): TCF12 CCT7 PRKAA1 HCRTR2 TARBP2 KIF1A TGFBRAP1 RDH16 DMTF1 MMP7 ADGRB3 LAMTOR5 EGF ITGB4 CCNH TERF2 LYVE1 DSC2 NR0B2 ZNF365 SLCO2B1 EDNRB ANXA3 DOCK2 CHRND MAPKBP1 SRRM1 SNAP25 STT3A CLUH CD27 EPHB2 CILP GCM1 ITGAV GUCA1C GDF15 SDCBP RNASEL KIF3A TSHB CD63 PYY KLRC1 TCN1 DMRT1 PIM1 CLPS RAN

Column: DataSheet1.docx-4-ENSG00000140391
Genes (48): ING1 TOM1L1 WTAP HDGF ABCA10 BCL10 LMO4 FCGR1A PTPRR GRM1 LPAR4 IGSF3 SLC26A1 TMPRSS15 EDNRA CIAO1 ZNF185 PIK3R5 TAGLN ERBB2 POLG IQGAP1 ADAMTS3 PLK4 PPFIA4 CD53 AMT CCNO ADIRF CLGN CD96 NCAPD3 PFKL TGFB1I1 CHRNB3 SDHC GRAP SERPING1 NFIB ADAM8 EPHB1 EPHA5 GABRB2 ODF1 PDE1C GSN CREB5 LARP1

Column: DataSheet1.docx-4-ENSG00000156219
Genes (48): NPPC ECI1 GPR176 MCM3AP ZNF146 CEP57 IL1RAPL1 STAT6 FDPS PRDX2 CDX2 ATG4B FCER1G STK17A DYNC1I1 ANXA5 CYB5A DAPK3 CD3D PSMC2 DUSP7 TCHH DTYMK ICOSLG BMI1 PRMT2 PRPF18 DVL3 SUGT1 BSND CA4 COX6A2 GFRA2 RAD21 WEE1 SLC27A4 NR0B1 MEGF6 TSC1 IFNAR2 FZD6 SEPTIN2 UQCRB CLDN2 NPY1R PDIA3 NCSTN VPS72

Column: DataSheet1.docx-4-ENSG00000169330
Genes (49): PSG9 HSPA4 CADM1 RGS19 P2RY2 IMPDH2 EXOC7 YIF1A CALML3 MST1 FOXS1 ARL4D PPA1 PRL ZBTB35 FBXL7 SMTN FOXD4 NRXN1 DGCR6 AFF1 FANCF IL17RA KIF5B SYNM RIMS2 EIF3F TCEA2 EDDM3A ARHGAP1 RABIF AMY1B DPY19L1 SOCS5 KLF11 DDN ALYREF EIF3C APOF PLAC1 CSTF2T BNIP3 EFNA5 DRD5 NEUROG1 ZNF80 TBCA UPP1 MT1E

Column: DataSheet1.docx-5-ENSG00000184445
Genes (46): ZNF121 ITGA1 PHF2 COLQ S100A5 MAPK12 LAGE3 ROR1 RACK1 TAF13 SF3B3 MYBL1 RASSF9 CACNA1E SZT2 CCL27 ZNF138 MYBPC1 CSH2 MYL4 TMSB4X DMBT1 SMG5 PDE2A GABRA5 RNPS1 KRT16 ARID5A PSMB10 HRH1 KCNJ11 PLXNB2 DCC CD247 RORB ERV3-1 ZNF75D PCYT2 ZXDA TCAF1 ZNF124 H2AC7 ARL2 MB DPYD MT1M

Column: DataSheet1.docx-6-ENSG00000002586
Genes (49): CASR AGPS ATP11B TBC1D25 TCF3 MCF2L2 GPRC5A CYP24A1 PGM3 ARF5 CRY1 HEBP2 OPN3 ABCC9 SPTB KARS1 OTC POLD1 SARS1 MXD1 MAP4K4 FOXC1 ADAMTS6 PRICKLE3 MED17 RASGRF1 MAP4 PKN2 C6 DCN SOX30 VAMP3 PPP2R3A MGST1 PDK3 TFE3 C8B RFC1 FRMPD1 PIGB PPP2R5A DHRS9 UPF1 IL32 NSMAF MNT PRKCH LZTS1 DGKA

Column: DataSheet1.docx-6-ENSG00000074181
Genes (49): GSTZ1 FAT1 DNAJA1 EZR KIAA0586 KCNN2 PAPOLA MFNG RBMS2 SF3A1 GINS1 SLC24A1 RASAL2 UPK3A TNPO1 EIF3I ORC6 HMOX1 SLC4A4 CSF2RB AFP THOC1 FAT2 MAPK1 MGST2 ACAT1 VPS9D1 APOB BAZ2A MLN BCL2L13 CBX7 SLCO1A2 POLR2F ZBED4 CYLD CYB5R3 CETP GRK3 MECOM RBX1 ANGPT2 AHSA1 DHRS2 AP4S1 SCGN SPAG5 ARVCF MLH1

Column: DataSheet1.docx-6-ENSG00000101040
Genes (49): NME3 SEC23B CRHR2 CASC3 CCL17 POU6F2 CLC EFTUD2 CLIP2 HPS1 STMN2 TGFB1 RIGI RHEB CTSZ DNAJB6 AMH EYA1 HSD17B1 JAG1 CDC37 FGF14 CSF3 STUB1 RBBP8 KRT32 ATP1B4 ELL DIDO1 PTK6 PLIN3 PLCB4 DNMBP MRPS31 EVX1 SMC3 CORO2B GRIN2D RIOK3 RLN1 HACL2 ABCA2 CNTNAP1 CUBN ERF TRIM37 EIF3J PPP2CB CEP152

Column: DataSheet1.docx-6-ENSG00000108946
Genes (49): RAPGEF2 ANXA10 P3H3 DAO PLXNA1 MMD ATP6V1A PRKAB1 CD2 BCL9 CORO1C OTOF PDCD10 CAPZA1 NRXN2 MSH6 PTK7 NCF2 SLC75A1 FZD10 UBE4A IMPG1 SELPLG RNF8 TENT4A GNPDA1 GABRA4 SLAMF1 CLEC2B PITPNM1 MDK NECTIN1 PLCL1 MYH3 RGS4 RAB35 CERT1 MADD FHL2 VEGFA NHERF1 ATG2A BMP5 USP4 TAF1B CLCN2 MAPK14 AREG EYA4

Column: DataSheet1.docx-7-ENSG00000117411
Genes (49): CA14 KIF25 STAMBP SORBS3 NDUFB3 PFKFB2 PRKCG SSX1 COIL INHA TRIM25 IQSEC2 TNFSF10 PPP3CC GRK4 CRY2 PAX8 ANXA11 NCOA3 INHBA SMUG1 MT1G HSPA2 ABCG2 ACVR2A MATN4 ATP7B SMAD9 KMT2A SLC35A3 ACOT2 PTGER2 HELLS ACADS MORF4L2 TGFBI RHOQ TRIP10 PROX1 RAB9A GRIA2 IFIT2 CHST3 HOXC11 MAGEA10 RCN2 PHF24 WWP1 CD93

Column: DataSheet1.docx-7-ENSG00000127920
Genes (49): CNGA4 NFATC1 NUMB PPAT GRSF1 CTSL CCT6B SPART MEIS2 BST2 PODXL MEN1 ASS1 MYOD1 GCH1 DNAJB9 IRS4 TUBGCP2 SLC34A1 UNC13A TRIM21 LRRC41 POLR3F UBE2M USPL1 PATJ CLDN10 KLK8 ARPC1B CYP2E1 ARPP19 OPN1SW GMFG CBLIF RFXAP ACRV1 CD101 MTUS2 MED6 POMT1 POSTN CRP CLEC10A MPP1 APOE FSHB PARP2 ADRM1 LMO2

Column: DataSheet1.docx-7-ENSG00000135407
Genes (48): PPIG IFNAR1 DBT KDELR2 STXBP1 CARM1 FAM13A SP110 YAP1 MYC ACTL6A TMC6 SLC9A5 DCTN3 IRF4 KLF4 NKX2-1 ABCA8 PSTPIP1 GPR32 ABL2 SOD1 RABGGTB GPR65 EIF4E2 MAP3K6 NTRK3 MMP20 SEC11A TMBIM6 AMHR2 MIP GALNS PLAA HNRNPA1 GATA6 MFAP1 PIGK HEY2 LAMC1 NEK3 RERE LMO7 KERA TLN1 PREPL RTF1 ASCL1

Column: DataSheet1.docx-7-ENSG00000143365
Genes (49): PARP1 CETN3 GRID2 DLAT GNA14 XAGE2 SST SEMA6C GSTO1 CSNK1G3 GNRH1 DRD2 TAOK2 THY1 ABCB9 RPL32 DUSP11 LYST POLR2K VPS8 GRIA4 NR3C2 PTDSS1 ZP1 TNIK GPM6A BATF ADAM15 ABCA9 DDAH1 BUB1B MEIS1 PTPRO HHEX EIF3M CNGA3 DAB2 VSIG4 BMP6 PSTPIP2 STAC MOV10 DCK PRSS23 MGAT5 DIAPH2 PIK3R1 PAK1 MCL1

Column: DataSheet1.docx-8-ENSG00000157077
Genes (49): GMEB1 ATP5F1C FBN1 CYP3A4 USP24 CCT2 NFIL3 OSGIN2 PDXK DENND2B FXN ATP1A1 CDC42EP3 CYP11B1 PDLIM5 SSR2 PRKACG EN1 SLBP FRAT1 FCMR MAD2L1 KCNE2 RBPMS AIM2 RER1 KCNK5 DHRS3 SPON2 COG1 TNFRSF11B CTSS ABCE1 RHO AP3S2 HSF2BP TFF1 SSX5 FOLR2 CXCR5 SMCP AIMP1 ACE H4C8 B3GALT2 SLC6A1 CUL5 SCRG1 PTGER1

Column: DataSheet1.docx-8-ENSG00000167193
Genes (49): FAM107A ZBTB5 SCG2 CTSW DLGAP1 TPPP CCS SMAD1 KISS1 B3GALNT1 APLN RNASE6 EIF1 ABCA3 BUB1 UQCRH ZNF274 PKIG CXCL10 CKS1B KRT86 PTGDR CRYGA PKIA BCL2 GLRX CRADD SLC25A6 PTK2 FPR1 ZNF91 ACOX2 HNRNPF OR5I1 NDUFS5 LY6D KRT38 CFL1 PPIH LALBA GABARAP ANGPTL7 EEF2 OVOL1 ING2 OR1F1 CCDC144A PHLDA3 PRNP

Column: DataSheet1.docx-8-ENSG00000174780
Genes (48): CYP11B2 KCNE1 ZNF223 BTN3A2 CHP1 SRY USP18 FZD2 KCNE3 SOCS1 CHST2 LIPF MED14 ADRA2C IFIT1 PDE6G CYP4A11 IFNW1 PRM1 ADRB3 FOXD2 PFAS PTGDR2 GAS2L1 ZBTB6 KCNJ12 PNLIP C8G FES NDUFB1 UBE2C MAB21L1 CLN3 THBD NPAP1 HYAL3 MAN1B1 BACE1 AMBN EXOC3 FARSA PLGLB1 SNRNP35 KPNA2 TRAK1 ZNF154 PLCD1 CXCR3

Column: DataSheet1.docx-8-ENSG00000189058
Genes (41): DIO3 AKR1C4 MAOA CYP2B6 TNFSF12 LPA HBE1 INMT H1-0 ATG7 PPP3R1 MPZL1 AMACR WWP2 AP2A1 UGT2B11 IPO7 HOXA4 AMY2A CD55 TRIM16 ATP5PO CRYBA4 NCOA6 SACM1L ASPH ADH5 GET3 KRT81 TNFRSF25 MDM4 GPR52 H2AC13 NAA80 ANG PSG3 GZMM C5AR1 CDC42BPB APRT TCF4
